Paper: PMC11208071
Source: Rummagene, which extracts columns of genes from supplementary tables. Genes are given as human symbols even where the study used another organism, and not in the table's order.

Column: pgen.1011313.s004.xlsx-Supplementary_Table_3-Unnamed_1
Genes (276): NARS2, RPN1, SULT1A2, ABCC4, ULK3, CCR2, DNAJA3, NDUFV3, ACVR2A, NQO2, NSF, PTGS1, MPV17L2, TAPBP, COA6, TLE5, XRRA1, TTC39B, AMZ1, DHRS2, CLDN23, RAD51C, NFXL1, SPPL2A, RPL12, ATP6V1E1, DNAJB11, NDUFS5, HLA-A, DYSF, HPS3, TDRD3, CCT3, CTSH, ZNF783, RHOC, RPS5, PDGFB, DNAJA1, H1-0, SSU72, SUSD3, EXOC3, ZNF100, ZNF366, HLA-DQB1, METTL4, GSN, TSLIG1, AKR1C1, ESPNL, PDE1B, LRRC37A2, NDUFA10, HSPBP1, SETD9, ITPKB, NXPE3, SURF6, THEMIS2, ARHGEF1, IL7R, LRRC8C, CAPZB, HLA-F, TMEM140, TACSTD2, WSB2, UNC5B, LRRK2, MKNK1, CHCHD5, TREX1, STAB1, GATD3, ENPP2, HLA-DRB5, TAX1BP3, TUBB6, TMEM176A, DDX11, PGD, UPK3BL1, RUFY4, HLA-C, CTSW, TTC32, TMIGD3, LRMDA, SLC7A8, TRAF3IP2, SCARB2, COG4, MYOM2, NDUFA12, POLE4, HSF2, PDCD1, TMEM130, ZNF79, ADAM12, SPSB2, TMEM176B, PAFAH1B2, VCPKMT, LGALS2, TFCP2, NINL, RRP7A, YBEY, RHBDF1, SLC22A16, LOC102724159, IFIT5, FXYD5, FUCA2, GP1BA, CD1A, RPS10, CPNE1, RPS16, ZNG1A, POFUT3, DICER1, EIF3CL, CHD1L, NMI, HSD17B12, LOC102724560, ZFAND2A, LOC102724023, KCNQ1, JAML, GSDMD, TSTD1, HDHD3, RPL8, HCAR2, PKIB, HLA-DPA1, SDHAF4, SLC47A1, SCRN2, PPP1R14A, SPAG7, LIMS2, LYZ, IER3, ZNF266, ANXA6, ABO, GSTM1, LITAF, CSNK2A2, DCTN5, SSC4D, TPM1, ADA, DNAJC15, MIF, ARL17A, QDPR, GSTP1, IGF1R, AHCTF1, C5AR1, ARL17B, VSIG10, NUP160, FTCDNL1, TYW1B, SH3BP5, PPDPF, ABRACL, FAIM2, DDTL, MGST3, COX5B, IRF5, BRK1, KYAT3, NAGK, HLA-DRB1, UCP2, POLR2J, ROBO3, BSG, LBH, NDUFA6, RNASEK, CMAS, EMB, HLA-G, SYNGR1, VWA5A, PWP2, NLRP2, ABI3, TOB1, ARPIN-AP3S2, PTGR2, GPR35, HIBCH, TSPO, WNT5B, GRAP, ARPIN, HEMK1, SDC2, PEX6, ERAP2, ZC3HAV1, MRPL51, PPT1, EIF5A, ADK, HSP90B1, SIRPB1, HLA-DQA2, ST3GAL4, POLR3H, ELP2, CD59, NUDT2, GOLM1, PRDX2, CD180, PLA2G4C, ARID4B, TIMM10, GSDME, OSTF1, ZNF506, SIGLEC14, TFIP11, ANXA5, BNIP3, RBM11, TBC1D8, SUMF2, SIDT2, GSTT2B, HLA-DPB1, GSTM3, HOMER2, ARL4C, FLOT1, SIRAL2, SNRNP25, UTS2, NMB, MOAP1, ACADM, AQP3, ZFP57, CHST13, FAHD2A, CYFIP1, S1PR5, ZNF718, ZNF595, FECH, ANXA3, NUDT14, HLA-DQA1, ZFYVE16, IGFLR1, PDXDC1, MRPS7, SIGLEC12, MICA, DCSTAMP, HSPB7, MUC20, MMP24OS, APIP

Column: pgen.1011313.s004.xlsx-Supplementary_Table_3-Unnamed_2
Genes (276): RUFY4, LYZ, POLE4, CAPZB, ZNF506, PPDPF, MYOM2, MGST3, ZNF100, CD1A, GOLM1, PTGR2, TAPBP, ABRACL, DNAJC15, ARPIN, POLR2J3, AHCTF1, SCRN2, GATD3, XRRA1, AKR1C1, MKNK1, TMIGD3, CYFIP1, SDHAF4, RAD51C, DYSF, ZNF783, PWP2, DCTN5, HLA-DQA2, HLA-DPB1, CPNE1, NMI, NDUFV3, JAML, HLA-DRB5, EIF5A, ZFYVE16, APIP, ADA, HLA-DQB1, NMB, RPS5, KCNQ1, NARS2, MPV17L2, GSTT2B, SIRAL2, PPP1R14A, TLE5, ULK3, HPS3, GSDME, PLA2G4C, NLRP2, TTC39B, POLR2J, RHBDF1, TMEM176A, ATP6V1E1, LRRK2, TREX1, HLA-C, POLR3H, COA6, CMAS, CLDN23, SUSD3, ARID4B, FTCDNL1, HSPBP1, RNASEK, AMZ1, ARL4C, FAHD2A, ARHGEF1, CHD1L, PEX6, IGFLR1, CTSW, MMP24OS, COX5B, ZFAND2A, SULT1A2, HEMK1, WNT5B, TTC32, LBH, PRDX2, ROBO3, SLC22A16, FLOT1, PPT1, CD59, TAX1BP3, MICA, NINL, LRRC37A2, ARPIN-AP3S2, GSN, IGF1R, S1PR5, SPSB2, VCPKMT, RBM11, GP1BA, STAB1, GPR35, DNAJA1, HIBCH, PDCD1, GSTP1, SYNGR1, GSTM1, TACSTD2, ENPP2, HLA-G, SDC2, CCR2, TIMM10, ABCC4, ZNF79, IFIT5, DDX11, HLA-DQA1, EXOC3, GSTM3, NUP160, PDE1B, LRMDA, MRPS7, YBEY, SIGLEC12, RPN1, SETD9, VWA5A, FUCA2, HCAR2, ESPNL, BSG, ELP2, NDUFA10, OSTF1, TDRD3, TSLIG1, FAIM2, NSF, HOMER2, DICER1, NUDT14, CCT3, HLA-A, BRK1, ZNG1A, PGD, DHRS2, CSNK2A2, THEMIS2, MUC20, ZNF366, EIF3CL, VSIG10, FXYD5, CD180, ABO, NPEPL1, TFCP2, TMEM130, UTS2, ANXA5, POFUT3, ACVR2A, BNIP3, PAFAH1B2, AQP3, RHOC, TUBB6, HSPB7, ANXA6, IRF5, ADK, MOAP1, IER3, ST3GAL4, TMEM140, CTSH, RPS10, PDGFB, HLA-DPA1, PKIB, UPK3BL1, METTL4, LITAF, TSTD1, TPM1, DDTL, ANXA3, PDXDC1, SIDT2, HSF2, ZNF718, PTGS1, TFIP11, SURF6, SH3BP5, C5AR1, CHCHD5, RPL8, SIGLEC14, H1-0, TYW1B, SPPL2A, NDUFA6, HLA-F, HLA-DRB1, LGALS2, ITPKB, NDUFS5, MRPL51, NFXL1, RRP7A, SSC4D, WSB2, ZFP57, ABI3, UNC5B, DNAJB11, MIF, CHST13, TBC1D8, DNAJA3, QDPR, TOB1, LIMS2, NAGK, SIGLEC5, GRAP, TRAF3IP2, SUMF2, SNRNP25, IL7R, SIRPB1, DCSTAMP, SSU72, SPAG7, ERAP2, COG4, KYAT3, NXPE3, SLC7A8, RPL12, UCP2, ZNF595, HSD17B12, TSPO, ACADM, HDHD3, ARL17B, ADAM12, ZNF266, SCARB2, FECH, NDUFA12, HSP90B1, RPS16, ZC3HAV1, NQO2, GSDMD, TMEM176B, LRRC8C, EMB, ARL17A, SLC47A1, NUDT2

Column: pgen.1011313.s005.xlsx-Supplementary_Table_4-Unnamed_1
Genes (216): LIN7A, TMC4, HLA-DRB1, LIMS3, TYW2, WDR6, ADISSP, MAEA, TPSAB1, UTS2, GATD3, TMEM176B, HLA-DRB5, DNAJA3, GLUL, NACA, EEF1AKMT3, HYAL3, TMEM176A, ADORA2B, GSTM1, ARPIN, TMEM220, CYFIP1, THEMIS2, IL27RA, ZFAND2A, POLE4, RRP7A, NRP1, ULK3, NMRAL1, PILRB, GOLM1, AMDHD1, P2RX4, MARCO, BSG, RFLNB, MRPS7, ENPP4, TMEM45A, DCAF7, IGF2R, MSR1, NOTCH2NLA, LILRA2, CLDN23, CHD1L, BCAR1, DYNLT5, COX6B1, ELP5, AMZ1, ANKRD36, ERAP2, TPSD1, CHST13, LOC102724159, GSDMD, PRDX5, CHI3L1, HLA-DPB1, SIGLEC14, RAD51C, TTC39B, NOP10, LYZ, GALC, GSDME, HLA-C, VNN1, GSTM3, CD164, PEX6, SMN2, CFAP410, LIPA, NQO2, SETD9, DDX11, CSNK2A2, SDCCAG8, NUDT14, NDUFA6, GALM, VNN2, MGAT4A, C5AR1, MRPL51, AKR1C1, OPTN, DOP1B, TMEM140, ANGPTL6, TUBA1B, VSTM1, SLC67A1, HLA-DQA1, ALK, SNAI3, PPT1, RPL8, ST18, CHRNA7, HLA-G, ARHGEF40, SLC17A5, PDXDC1, C1QB, SLC22A16, ASPH, CCDC200, GBP3, EXOC3, GIMAP4, P4HA2, SULT1A1, MAPKAP1, LGALS2, SSU72, PWP2, FUCA2, PRDX2, RCSD1, APIP, MICA, FDX1, C3AR1, CPVL, POFUT3, TAX1BP3, TDRD3, FAHD2A, GSDMA, HLA-DQA2, JAML, HSPBP1, PLA2G4C, TYW1B, ANLN, HEMK1, SLC35F2, SLIT3, SPATA20, ZNF783, HLA-A, DNAJB11, TYMP, HSD17B12, SIRPB1, NUDT2, TOB1, SLC8A1, RNH1, ADAMDEC1, LY86, FXYD5, IRF5, PNP, FAHD1, MYO1D, DCSTAMP, TSLIG1, MGLL, TDRD6, ARPIN-AP3S2, RBP1, ABHD2, SIRAL2, PGD, RNASET2, TSPO, RNASE1, SIRPB2, MKNK1, ARL17A, FPR1, SRA1, CPNE1, TFIP11, SCARB1, SETDB2, TUBA1A, CES1, TOM1, RGS1, TFCP2L1, CTSK, FKBP9, DCAF13, OTUB1, CD52, GALNT4, NDUFA10, HLA-DQB1, NLRP2, PLXNA1, PMM2, ZFP57, LOC102724023, GSTP1, AKAP13, CD82, NBPF3, AOAH, COA6, DNAJA1, KCNMA1, YBEY, HLA-B, CHCHD5, EIF4A3, POLR3H, ADK, IGFLR1

Column: pgen.1011313.s005.xlsx-Supplementary_Table_4-Unnamed_2
Genes (216): ARPIN-AP3S2, GSDME, DCAF7, TAX1BP3, WDR6, RFLNB, NOP10, PGD, ENPP4, RBP1, GALNT4, ARL17A, AOAH, FKBP9, MAPKAP1, ADISSP, PILRB, PWP2, CD82, TPSD1, POLE4, TTC39B, SNAI3, DNAJB11, ADK, HLA-DQA2, SLC67A1, RRP7A, GSTM3, TMEM176A, DYNLT5, DOP1B, TYW1B, NPEPL1, C5AR1, DNAJA1, TSPO, MRPL51, RNH1, SLC8A1, TUBA1B, AKAP13, ANKRD36, GATD3, OPTN, ZFP57, TDRD6, IRF5, TDRD3, DDX11, CTSK, CHCHD5, CES1, MGLL, FUCA2, CPNE1, ADORA2B, PPT1, ARPIN, RAD51C, ERAP2, MGAT4A, HLA-A, HLA-C, ASPH, JAML, TFIP11, HLA-DQA1, TOM1, RGS1, SDCCAG8, AKR1C1, P4HA2, CFAP410, LILRA2, FPR1, TBC1D7, LY86, GBP3, AMDHD1, GSDMA, SIRAL2, ST18, COX6B1, ANGPTL6, ELP5, EXOC3, SIRPB1, ANLN, IL27RA, NDUFA6, CCDC200, PLXNA1, GSTM1, ADAMDEC1, FAHD1, P2RX4, C1QB, RNASET2, PDXDC1, GOLM1, RNASE1, OTUB1, MSR1, NUDT2, VNN2, THEMIS2, POFUT3, VSTM1, PMM2, RCSD1, SIGLEC5, ZNF783, CHD1L, CLDN23, LGALS2, SETDB2, ABHD2, NACA, MRPS7, CHRNA7, GIMAP4, SULT1A1, HLA-DPB1, MKNK1, DCSTAMP, NQO2, TPSAB1, CYFIP1, APIP, FAHD2A, EEF1AKMT3, VNN1, FDX1, ARHGEF40, SLC35F2, MARCO, HSD17B12, DNAJA3, BSG, SETD9, SMN2, NBPF3, SSU72, UTS2, MAEA, SLC17A5, PEX6, IGFLR1, SIGLEC14, TMEM220, FXYD5, AMZ1, C3AR1, BCAR1, NMRAL1, TSLIG1, TOB1, HSPBP1, COA6, GALM, LIPA, IGF2R, LYZ, TFCP2L1, PRDX5, HLA-DRB5, PNP, SPATA20, SIRPB2, TYW2, TYMP, NLRP2, SRA1, PRDX2, POLR3H, NDUFA10, KCNMA1, SLC22A16, HLA-DRB1, MYO1D, HLA-DQB1, ULK3, GSDMD, HLA-B, SCARB1, HEMK1, ZFAND2A, CD52, TMEM140, GSTP1, PLA2G4C, CD164, RPL8, CHI3L1, DCAF13, CHST13, NUDT14, GLUL, NRP1, TMEM45A, TUBA1A, HYAL3, EIF4A3, SLIT3, YBEY, CPVL, CSNK2A2, TMEM176B, HLA-G, ALK, MICA, LIN7A, GALC, LIMS3, TMC4

Column: pgen.1011313.s008.xlsx-Supplementary_Table_7-Unnamed_1
Genes (26): CD1A, KCNMA1, GSDME, UTS2, FTL, SLIT3, ABRAXAS2, TDRD3, CXCL10, NINL, CTSH, PDGFB, DYSF, VNN2, FAIM2, GSTM1, DHRS2, RBM11, PKIB, ABCC4, ADAM12, TBC1D8, SSC4D, H2BC11, NHSL1, GSDMA

Column: pgen.1011313.s008.xlsx-Supplementary_Table_7-Unnamed_2
Genes (27): KCNMA1, VNN2, CXCL10, PDGFB, NHSL1, DYSF, CD1A, NINL, GSDME, FTL, TBC1D8, TDRD3, PKIB, FAIM2, SLIT3, RBM11, SSC4D, ABCC4, DHRS2, ABRAXAS2, ADAM12, GSTM1, GSDMA, LOC102724023, H2BC11, CTSH, UTS2
